Paper: PMC11253693
Source: Rummagene, which extracts columns of genes from supplementary tables. Genes are given as human symbols even where the study used another organism, and not in the table's order.

Column: main.nxml-Table_1-Gene_name
Genes (13): DCX, ENO2, GAP43, GAPDH, KIT, MAPT, NANOG, PCNA, POU5F1, PROM1, SOX2, TCF12, TCF4
